Paper: PMC7802904
Gene lists read by software from the paper's tables and supplementary files (Rummagene). Names were converted to human gene symbols, whatever the organism studied; row order is not kept.

Column: pgpm-14-15.nxml--Genes
Caption: the univariate Cox proportional risk regression analysis with a threshold p value < 0.01 (**Table 1**)  Results of Univariate Cox Proportional Risk Regression Analysis of 367 DEGs (P<0.01)INHAHALFAM83FS100PCCR2APOC4–APOC2ADAMTS8BTKCD200R1FOXN4SPNTESCVEGFDRUBCNLP2RY13MS4A7NLRC4KLHL4ARHGEF6INSL4HLA-DQA1CD33
Genes (21): ADAMTS8, ARHGEF6, BTK, CCR2, CD200R1, CD33, FOXN4, HAL, HLA-DQA1, INHA, INSL4, KLHL4, MS4A7, NLRC4, P2RY13, RUBCNL, S100P, SACK1F, SPN, TESC, VEGFD
